Paper: PMC8108447
Gene lists read by software from the paper's tables and supplementary files (Rummagene). Names were converted to human gene symbols, whatever the organism studied; row order is not kept.

Column: 13059_2021_2369_MOESM6_ESM.xlsx-fusion_pseudogenes-associated_gene
Caption: from pseudogenes, often adding hundreds of codons (Additional file 1: Figure S7; Additional file **6**)  Additional file 6: Table S4. Characterisation of fusion transcripts identified by long-read sequencing
Genes (317): A2M AASDH ABHD2 ACTN1 ACYP2 ADAMTS6 ADGRL2 ADGRV1 ADK ADRA1A AFF1 AFF4 AIG1 AKR1C4 AMMECR1 ANKRD16 ANKRD17 ANKRD42 ANKRD46 ANXA2 AP2B1 AP3S2 APPBP2 APTX ARAP1 ARHGAP6 ARHGEF28 ARID1B ARMCX4 ARMH4 ATF6 ATG14 ATG7 ATP6V0E1 ATR BAAT BACH1 BMPR1A BMPR2 BNIP2 BRAP BRCA1 BRWD1 BST1 CA5A CANX CAPZA1 CASS4 CCDC144A CCDC18 CCDC68 CCDC7 CD163L1 CDH1 CDK14 CDRT4 CEP164 CFLAR CHD6 CLTCL1 CNST CNTLN COPA COPS7B CPED1 CPM DAPK1 DCAF5 DCUN1D4 DDX10 DENND1A DENND1B DEPDC1B DERA DISP1 DNAAF10 DNAJC6 DRC8 DSE DTX2 DZIP1L ECHDC2 ECSIT ECT2 EDARADD EIF2AK2 EIF3M EIF4E EMC7 EPS15 EPS15L1 ERCC4 ETV3 EVI5 EXOC4 FAM149A FAM174B FANCC FARS2 FCHSD2 FERMT2 FKBP5 FMO4 FNDC3A FOXK2 FOXO3 GAB1 GALK2 GANC GATC GIPC2 GLB1 GLDN GPR160 GRB2 GRHPR HDHD2 HMGB1 HMGXB3 HSD3B1 HYCC2 IGF2R ISG15 JAK2 KANSL1L KANTR KCNC4 KCNMB3 KHDC1 KIAA0586 KIF24 KLHL22 KMT2C KYNU L1TD1 L3MBTL1 LHFPL2 LHPP LIMA1 LNPEP LONP2 LRRFIP2 LTV1 LYPD8 LYPLAL1 MACROD2 MANBA MAP2K1 MAP2K5 MAPK14 MDM2 MDN1 MED13L MED6 MISFA MLH1 MMP24OS MORN1 MRTFA MTFMT MYO5A NAP1L1 NBEAL1 NBPF15 NCOA2 NCOA3 NCOR1 NGLY1 NGRN NHSL1 NME6 NOL9 NR1H4 NR1I2 NR3C1 NSUN3 NT5DC1 PAFAH1B1 PCNP PDCD10 PDCD6 PHF21B PHTF1 PKN2 PLEKHH2 PLEKHN1 POLB POLR2D POMK PPP2R5C PPP6C PRMT2 PRPF18 PSD3 PSMA2 PSMC2 PTPN14 PTS RAB3GAP2 RAB5B RAB7A RASA2 RB1 RBL1 RBM10 RBM25 RBM28 RBMX RCC1 REEP5 RHOBTB3 RIOK3 RMDN1 RMND1 RNF13 RNF2 RNF212 RORA RPS2 RPS29 RSF1 SAYSD1 SCAPER SCN8A SCP2 SEC23A SEMA4D SEMA6A SENP6 SENP7 SETD7 SGCG SKIC8 SLC22A10 SLC25A51 SLC28A1 SLC2A14 SLC4A4 SLCO1B3 SLFN12L SMARCA5 SPATS2 SPECC1 SPTBN1 SPTLC3 SRR SSH2 ST3GAL6 STIM1 SUFU SWT1 SZRD1 TADA1 TBC1D15 TBC1D5 TBC1D8 TBC1D9 TBCE TCEANC2 TCF12 TCF7L1 TEK TF TFCP2 TFRC THBS4 THOC2 TIPIN TM9SF3 TMC1 TMEM116 TMEM135 TMEM181 TMEM220 TMEM38B TMEM70 TMSB15B TNFSF10 TOP3A TOP6BL TPRG1 TRIM24 TRIM61 TRMT5 TTC7B TTPAL TZMP1 UMPS UNC5D VPS13B VWA8 WARS1 WBP2NL WDR47 WWP1 XCL1 XPOT YAE1 ZC3H15 ZDHHC3 ZFYVE9 ZMPSTE24 ZNF107 ZNF14 ZNF148 ZNF28 ZNF354C ZNF43 ZNF525 ZNF589 ZNF625 ZNF680 ZNF721 ZNF761 ZNF765 ZNF813 ZNF90
